Paper: PMC10710077
Gene lists read by software from the paper's tables and supplementary files (Rummagene). Names were converted to human gene symbols, whatever the organism studied; row order is not kept.

Column: pnas.2305773120.sd01.xlsx-S4-Unnamed_4
Caption: Dataset S01 (XLSX)  Click here for additional data file
Genes (37): ARID3A BRCA1 CEBPA ELF5 FOXA1 FOXC1 FOXD1 FOXF2 FOXI1 FOXL1 FOXO3 GATA2 GATA3 HLF HNF1A HNF1B HOXA5 IRF1 IRF2 JUN MEF2A NFATC2 NFIL3 NKX3-1 NR3C1 PBX1 RUNX1 SOX10 SOX9 SPI1 SRF SRY STAT1 TBP TBXT TEAD1 YY1

Column: pnas.2305773120.sd01.xlsx-S5-Gene
Caption: Dataset S01 (XLSX)  Click here for additional data file
Genes (113): ABHD5 ACTR2 ACYP1 ALPL ANXA11 ANXA2 APMAP ATP5PB BTNL3 CD47 CD74 CD96 CDC16 CKLF CLC CLDN14 CLEC4C COA1 CORO1A COX17 COX5A CR1 CST7 CYBRD1 DDOST DNM2 DPM2 ERV3-1 EXTL3 F2RL1 FAM117B FAN1 FOXC1 FYN FZD2 GART GMIP GNLY GPX1 GRB10 GTPBP8 H3C13 HACL1 HIGD1A HLA-DRB4 HLA-DRB5 IL27RA IMP3 KDM3B KLF4 KRT72 LAMP1 LCN2 LGALS2 LSM5 MAGEL2 MAGT1 MAK MAP3K2 MFN2 MPZL1 MRPL24 MSRB2 NUAK2 OAS2 PAAF1 PAICS PAM PARP8 PEAK3 PHACTR1 POLR2I PPID PPM1A PRKAA1 PRKCB PTEN PXYLP1 RBM38 RBM4 RBP7 RFX5 RNASE6 RNF149 RPL14 RPL26 RPL35A RPL7A RPLP1 RPS2 RPS25 SEC14L1 SIRPB1 SLC25A37 SLC7A7 SLCO3A1 ST6GALNAC4 STAMBPL1 SULF2 SUMO2 TBX1 TCIRG1 TIMM23 TMEM176A TOB1 TPST1 TTC31 UBE2G2 UBR2 UBTD1 WDR1 ZAP70 ZNF641
